Paper: PMC8964392
Gene lists read by software from the paper's tables and supplementary files (Rummagene). Names were converted to human gene symbols, whatever the organism studied; row order is not kept.

Column: DataSheet_1.docx-0-Table_S1_Direct_surface_staining_antibody_clones_1
Caption: per individual, viability stained with cisplatin, and stained for surface and intracellular markers (see **Supplemental Methods**)  Click here for additional data file
Genes (17): CCR4, CCR6, CCR7, CD14, CD19, CD24, CD27, CD34, CD38, CD86, CD8A, CXCR3, CXCR4, CXCR5, IL7R, PTPRC, TIGIT
